Source: Rummagene, which extracts columns of genes from supplementary tables. Genes are given as human symbols even where the study used another organism, and not in the table's order.

Genes (18): CCR1 CCR10 CCR2 CCR3 CCR4 CCR5 CCR6 CCR7 CCR8 CCR9 CX3CR1 CXCR1 CXCR2 CXCR3 CXCR4 CXCR5 CXCR6 XCR1
Column: or-47-04-08279.nxml--Chemokine_receptor_gene_name
Caption: stem cell markers of PaCa and chemokine receptors, CXCR4 showed the highest expression level (**Table I**)  cDNA microarray of cancer stem cell markers and chemokine receptor genesUpregulatedCXCR4CCR10CXCR3CXCR1CXCR5CCR1CCR2CCR3CX3CR1CCR9CXCR2CXCR6CCR8CCR7DownregulatedCCR5CCR4XCR1CCR6

Paper: PMC8848476
